Paper: PMC13644148
Source: Rummagene, which extracts columns of genes from supplementary tables. Genes are given as human symbols even where the study used another organism, and not in the table's order.

Column: v1.xml-Table_2-Gene_name
Genes (12): DAB2IP, FMR1, FOS, G6PD, KIAA1210, PDHA1, PHF8, PRDM9, SERPINB1, SLC12A4, SPATA20, TOPBP1

Column: NIHMS2211838-supplement-Supplementary_Table_1.xlsx-Sheet1-Gene_wgEncodeGencodeBasicV35
Genes (17): AGAP6, BRD1, CPD, DAB2IP, FBXO39, FMR1, KLHL28, MAP4K3, MBTPS2, MYH1, MYH13, PDE7B, PHF8, RPL12, TOPBP1, ZBTB38, ZDHHC12

Column: NIHMS2211838-supplement-Supplementary_Table_2.xlsx-Sheet1-Gene_wgEncodeGencodeBasicV35
Genes (13): CAVIN2, CCDC27, DHRS3, DUOX2, FOS, FRZB, GABRE, ITGA4, MTG1, NUP98, PDHA1, SERPINB1, SYT2

Column: NIHMS2211838-supplement-Supplementary_Table_3.xlsx-Sheet1-Gene_wgEncodeGencodeBasicV35
Genes (65): ABHD8, ACTL9, ANGEL2, ARFGEF2, BIN3, BTG1, CASZ1, CEP152, CERT1, CLINT1, CSE1L, DAAM1, DCHS1, EFCAB8, ELOVL7, ETFRF1, EXOC3L2, FAM110D, FARP1, FMC1-LUC7L2, GDF5, GDPD5, HMGCR, HRC, IL17B, INO80, KCNIP1, KIAA1210, KRAS, LMO1, LUC7L2, LYPD6B, LZTS2, MCM9, MRC1, MRPL34, MYH8, NCOA5, NEK3, NFIB, NLGN3, PBRM1, PCMT1, PECAM1, PFKFB1, PHYHIP, PLA2G4D, PRDM9, PROX1, RABEP1, RRS1, SLC12A5, SLITRK4, SPATA31A6, SRP19, TBX6, TGFB2, TMEM8B, TOMM40L, TPSAB1, VASH2, WRNIP1, YPEL3, ZBTB1, ZBTB25

Column: NIHMS2211838-supplement-Supplementary_Table_4.xlsx-Sheet1-Gene_wgEncodeGencodeBasicV35
Genes (71): ABHD8, ABTB1, ART5, ASB11, ASTN2, ATP1B4, CACNA1F, CDH24, CDK18, CERT1, CFP, CGGBP1, CHRNA10, CHTF18, CITED2, CNTNAP3B, CTNND2, DCAF15, DMD, EPC1, FADS3, FBXO34, FKBP1B, FRMD4A, G6PD, GRHL3, HCN4, HMGCR, HRC, IFFO1, ISM2, KIDINS220, KLHL32, KPNA4, LRCH3, LZTS2, MARK2, MRC1, MRPL34, MTRF1, MYH6, NAIF1, NCOA5, NEK3, NHSL3, NKX2-3, PCNX3, PPFIBP2, PPME1, PPP1R2, PROX1, QSOX1, RBM5, SAMD10, SERPINB11, SH2B1, SLC12A5, SLC25A25, SPATA20, SPATA31A6, SPTBN1, TMC2, TMEM43, TMEM8B, TRIM32, TRPC6, TYW1B, VEGFA, VWA5B2, WASF3, ZNF185

Column: NIHMS2211838-supplement-Supplementary_Table_5.xlsx-Sheet1-Gene_wgEncodeGencodeBasicV35
Genes (11): ADCY7, ADGRB3, CACNA1F, CHST4, FRMPD3, MTREX, RTKN2, RTL5, SACS, SLC12A4, TM9SF4
